Paper: PMC12370146
Gene lists read by software from the paper's tables and supplementary files (Rummagene). Names were converted to human gene symbols, whatever the organism studied; row order is not kept.

Column: pone.0330520.s003.pdf-1-Gene_name
Genes (5): TRPC4AP KRT10 PRKAG3 ABCC3 ZBED4

Column: pone.0330520.s004.docx-0-Protein_name
Genes (15): PRKAG3 ZBED4 HECTD3 BTN1A1 JAKMIP2 TRPC4AP NSD3 KRT10 NUDT12 STOML2 ACP3 RNASEL PPP1CA FBXO7 ABCC3
